Paper: PMC6123437
Gene lists read by software from the paper's tables and supplementary files (Rummagene). Names were converted to human gene symbols, whatever the organism studied; row order is not kept.

Column: 41598_2018_31497_MOESM2_ESM.xlsx-Table_S2-Unnamed_1
Caption: significant at the 0.05 level following univariate Cox regression analysis were listed in Table **S1**  Supplementary tables
Genes (10): AQP5, ARPC1A, CA12, ESR2, FGF23, GALNT12, LDHA, LSG1, RAP1A, SPP1
